Source: Rummagene, which extracts columns of genes from supplementary tables. Genes are given as human symbols even where the study used another organism, and not in the table's order.

Genes (350): ABCC3, ABCF1, ABL2, ABT1, ACAP2, ACE, ACTN1, ADAP1, ADD3, ADPRH, AIF1, AKT1, ALDH3B1, ALDOA, ANKRD10, ANKRD12, ANKRD28, ANPEP, ANXA11, ANXA6, AP1S2, AP2A2, APBB1IP, APOBEC1, ARFGEF2, ARL5C, ARL8A, ARPC1B, ATP1A3, ATP5MF, ATP6V0C, ATXN7L3B, AVPI1, B3GALT6, B3GNT7, B4GALNT1, BIRC3, BRD2, BRI3BP, C12orf57, C19orf38, C1QB, C1orf162, C1orf54, C3, C3AR1, C8B, CAMK1, CANX, CBFA2T3, CCNY, CCR2, CCT7, CD163, CD2AP, CD300LD, CD48, CD55, CD63, CD68, CD69, CD81, CD83, CDKN1B, CEBPB, CENPB, CKLF, CLEC12A, CLEC4A, CLIC1, CLN8, CMPK1, COMMD9, COQ7, CORO1B, COX16, COX6A1, CPVL, CRIP1, CRIPT, CRK, CSF1R, CSF2RA, CX3CR1, CXCL16, CXCL2, CXCL3, CXCR4, CYBB, CYP4F2, CYTIP, DAB2, DCAF11, DCAF12, DDIT3, DEDD2, DGKZ, DUSP5, EEF1B2, EEF1D, EEF1G, EIF2S3, EIF3C, EIF3K, ELF2, ELMO2, EMB, EMP1, EVI2A, FAM107B, FBP1, FCGR2B, FOSL1, FPR1, GABARAP, GBGT1, GDA, GDI2, GK, GLTP, GM2A, GMPR2, GNA15, GNGT2, GON4L, GPNMB, GPR141, GSDMD, GSR, GSTK1, GSTM5, GYPC, HBEGF, HFE, HLA-DMA, HLA-E, HM13, HMGA1, HMGN1, HPRT1, HSPBAP1, IFITM3, IFNAR2, IFNGR1, IGSF6, IL10RB, IL2RG, ILK, INHBA, INPP5D, IRF2, IRF7, ISY1-RAB43, ITGAX, ITGB5, ITGB7, ITPA, KLF13, KLF6, KLHL2, KRTCAP2, LAMP1, LARS2, LENG8, LGALS9B, LIMD1, LIMD2, LIMS1, LMNA, LRRC58, LY6E, LY86, M6PR, MAN2B1, MAPK3, MARK2, MBTPS1, MCMBP, METRNL, MGST3, MLPH, MMP19, MRC1, MRPL30, MRPS18C, MYO1G, NADK, NAPSA, NDUFA13, NDUFA3, NDUFA6, NDUFA7, NDUFB8, NEDD8, NEURL3, NFAM1, NFIL3, NFKB2, NFKBIB, NME2, NT5DC2, NUAK2, OAZ1, P2RY6, PABPC4, PARL, PARVG, PBXIP1, PDE4A, PDHA1, PDLIM7, PER2, PIK3CD, PLA2G7, PLAC8, PLBD1, PLCG2, PLD4, PLEKHF2, PLK3, POLDIP3, POLR2A, POLR2M, PPIF, PPM1H, PPP1R18, PPP2R5A, PRKCB, PRPF8, PSENEN, PSMA2, PSMB3, PSMB5, PSMB8, PSMB9, PSME1, PSME2, PTAFR, PTEN, PTPRJ, RAB11B, RAB1B, RAB34, RAB43, RAB8A, RABAC1, RAMP1, RAP1B, RASA3, REXO1, RGS14, RNF187, RNF24, RNH1, RPL17, RPL7A, RPS10, RPS15A, RPS17, RPS18, RPS19BP1, RPS23, RPS25, RPS26, RPS29, RPS4Y1, RPS6KA1, RPS9, RRAS, SAMSN1, SAP30, SARNP, SERPINB1, SERPINB6, SERPINB9, SFR1, SH3BP1, SH3BP5, SH3TC1, SKAP2, SLAMF8, SLC2A3, SLC38A1, SLC39A1, SLC39A7, SLC43A3, SLC44A2, SLC61A1, SMARCE1, SMC5, SMPDL3A, SNX20, SRC, SSR1, STAT2, STK38, STX7, SURF4, SYNJ1, TAF10, TAF9, TAP1, TAPBP, TBXAS1, TF, TFRC, TIFAB, TIMP1, TLR4, TLR7, TM9SF2, TMEM14C, TMEM150A, TMEM176A, TMEM176B, TMEM53, TMPO, TNFRSF1B, TNFRSF21, TNFSF13, TNIP2, TOMM6, TOR1AIP1, TPD52, TPRG1L, TPST2, TRAFD1, TRAPPC4, TREX1, TSC22D4, TUBB, TWF1, TYMP, UNC93B1, UPP1, UQCR11, UQCRHL, VAMP7, VARS1, VCL, VPS28, VRK1, XDH, XRCC6, YPEL3, YTHDC1, YWHAE, ZDHHC20, ZNF705A, ZYX
Column: NIHMS1624031-supplement-1624031_Supp_Tab7.xlsx-Cluster_33-human_Intermediate_Monocyte_vs_mouse_Intermediate_Monocyte_-_R_0_63
Caption: type with those of the orthologous genes in the corresponding mouse type (Fig. ED11a, **Supplementary Table 7**)

Genes (447): A2M, AATF, ABCF1, ABHD16A, ABR, ACADL, ACER2, ACTN4, ADAMTS4, ADCY4, ADIPOR2, AGER, AGPAT5, AGR2, AGR3, AIF1, AKR1B1, AKR1C3, AKT3, ALDOA, ALKBH6, ANAPC2, ANXA11, AOC3, AP1S1, AP2A2, APOBEC1, APOBEC3B, APOL2, APOL6, AREG, ARHGAP23, ARHGAP27, ARHGDIA, ARL2BP, ARL5C, ARL6IP4, ARPC1B, AS3MT, ATF6B, ATF7IP2, ATG16L1, ATP5IF1, ATP6V0C, B3GNT7, B4GALNT1, BACC1, BAG6, BCAM, BCKDHA, BDP1, BFAR, BRD2, BSCL2, BTBD7, C11orf98, C18orf32, C6orf47, CAMK1, CANX, CCL2, CCL5, CCNB1IP1, CD300LD, CD302, CD46, CD59, CD68, CD79A, CD79B, CDC42EP2, CDK5RAP3, CDK7, CEP170, CFB, CHCHD10, CHORDC1, CLIC1, CLN8, CPSF1, CR1L, CRIP1, CRLF2, CSF2RA, CSF3, CSNK2B, CTSO, CTSV, CUTA, CWC25, CXCL2, CXCR4, CYP2F1, CYP4F2, DAXX, DBNDD2, DCAF11, DCTD, DDAH2, DDR1, DDT, DDX24, DDX39B, DDX47, DECR2, DGAT1, DHPS, DHRS1, DHRS4, DHRSX, DIABLO, DNAJA3, DNLZ, DPEP1, DUOX1, DUSP16, DUSP8, ECH1, ECSCR, EEF1B2, EEF1D, EEF1G, EEFSEC, EGLN2, EHMT2, EIF2S3, EIF3K, ENTPD4, ENTREP3, EPHX1, ETFB, FAM107A, FAM120B, FAM89B, FBL, FBXL6, FGFR3, FHL3, FLII, FLOT1, FLT3LG, FMO1, FOLR1, FOSL1, FOXO3, FRG1, FTH1, FXYD1, GABARAP, GBA1, GBP7, GCNT2, GCSH, GDA, GET4, GFUS, GINS4, GM2A, GMPR2, GNG10, GNG5, GNL1, GPANK1, GPR146, GPS2, GPSM3, GRAP, GRB14, GSDMD, GSTM1, GSTM5, HBP1, HFE, HIF3A, HINT2, HLA-DMA, HLA-DOA, HLA-DOB, HLA-DQA1, HLA-DQB1, HLA-DRB5, HLA-E, HLA-G, HMOX2, HNRNPL, HNRNPR, HSBP1L1, HSD17B6, HSD17B8, HSF1, IBTK, ID3, IER3, IFI30, IFNAR2, IGSF6, IL10RB, ILK, INO80B, INO80D, INPP5D, IPO4, IRF7, IRF9, IRGM, ISOC2, ISY1-RAB43, ITGA10, ITPK1, KBTBD11, KBTBD4, KIAA1143, KLF13, KLK11, LAMP1, LARS2, LAT, LBP, LDHB, LDOC1, LENG8, LGALS9B, LIME1, LPCAT1, LRP6, LSM14A, LSM2, LTB, LTB4R, LY6D, LY6E, MAPT, MATR3, MAZ, MDP1, METRNL, METTL9, MGAT2, MGAT4B, MID1IP1, MIF, MIS18BP1, MLLT6, MMP14, MPND, MRPL12, MRPL38, MRPL45, MRPS12, MRPS24, MSRA, MTCH2, MUSTN1, NDE1, NDUFA13, NDUFA3, NDUFA6, NDUFA7, NDUFS1, NDUFV2, NEDD8, NEU1, NFKBIB, NLRP1, NME2, NNMT, NRM, NRSN2, NSF, NSL1, NTAN1, NUDT3, OGFOD2, ORAI1, PAK1IP1, PARN, PCK2, PDXDC1, PEBP4, PHF1, PHRF1, PIGR, PIGY, PIK3R2, PLA2G7, PLD4, PLEKHM1, PLP1, PLSCR3, PLVAP, POLR1H, POLR2A, POLR2M, POLR3E, PPAN, PPDPF, PPP1R10, PPP1R11, PPP1R18, PRPF31, PRPF8, PRRC2A, PSMA2, PSMA6, PSMB3, PSMB8, PSMB9, PSMC4, PSME1, PSME2, PTEN, PTP4A3, PTPRCAP, PTPRK, PYCR3, RAB12, RAB43, RAB4B, RABAC1, RABGGTA, RAD51C, RARRES1, RASA3, RCC2, RDH13, RDM1, REXO4, RGL2, RGS16, RHOF, RIMKLB, RINL, RIPPLY3, RNASE1, RNASE4, RNASEH2A, RNASEK, RNF144B, RNF187, RNF24, RNF5, RNH1, ROGDI, RPL17, RPL7A, RPP21, RPS10, RPS17, RPS18, RPS25, RPS6KA1, RPS9, RRN3, RUFY1, RXRB, S100A1, SARNP, SBNO2, SCAMP3, SCGB3A1, SDR16C5, SEC14L3, SERPINE1, SFT2D3, SGPP1, SGSM3, SIRT2, SKIC2, SLAMF9, SLC10A6, SLC25A10, SLC25A24, SLC25A37, SLC2A6, SLC39A1, SLC39A4, SLC39A7, SLCO4A1, SLIT2, SMARCB1, SMPDL3A, SNX15, SPATA20, SPSB3, SRXN1, ST6GALNAC1, STMN2, SURF1, SURF2, SURF4, TAF10, TAF9, TAP1, TAP2, TAPBP, TAX1BP3, TCF20, TF, TFF3, TIFAB, TIMM22, TIMP1, TINF2, TM9SF1, TMC4, TMC5, TMEM14C, TMEM50B, TOMM6, TOP3B, TRANK1, TRAPPC4, TRAPPC5, TREX1, TRIM26, TRIM27, TRIM38, TRIM56, TSEN34, TTC4, TUBB, TXNDC5, UBR7, UCHL3, UQCRC2, UQCRHL, VAMP7, VARS1, VIPR1, VPS11, VPS28, VPS52, VPS53, WBP1, WDR54, XDH, YTHDC1, YWHAE, ZBTB4, ZC3H11A, ZFPL1, ZNF705A, ZNF780B, ZNF791, ZNHIT3, ZSCAN18, ZYX
Column: NIHMS1624031-supplement-1624031_Supp_Tab7.xlsx-Cluster_34-Human_vs_Mouse_-_R_0_8
Caption: type with those of the orthologous genes in the corresponding mouse type (Fig. ED11a, **Supplementary Table 7**)

Genes (184): AADAC, AARD, ADIRF, AGR3, AHR, AREG, ARHGDIB, ATL2, ATP1B1, BCAM, BEX3, BST2, C16orf89, C19orf33, CAVIN2, CD74, CEACAM6, CEBPD, CIT, CLIC6, COMMD6, CRACR2B, CRTAC1, CST3, CTSE, CXCL17, CYB5A, CYP2B6, DAPK1, EGR1, ELAPOR1, ERP27, FABP5, FAM20A, FAU, FBP1, FCGR2A, FLRT3, FMO2, FNIP2, FOLR1, FOSB, FXYD5, GDF15, GLS, GPRC5A, HLA-DPA1, HLA-DPB1, HLA-DRA, HLA-DRB1, HLA-DRB5, HNMT, HOPX, HSD17B11, HSD17B13, HSD17B6, IFT57, IL6ST, JUND, KLHL24, LGALS3BP, LTA4H, MALL, MBIP, MET, MGP, MGST1, MMP7, MRPS25, MS4A15, MSLN, MUC1, MYC, NEDD4L, NIBAN1, NIBAN2, NKX2-1, NOP53, NR4A1, PAEP, PEG10, PELI1, PIGR, PON3, PTGS2, PTP4A1, RBPMS, RGS16, RNASE1, RNF145, RPL10, RPL11, RPL12, RPL13, RPL13A, RPL14, RPL15, RPL17, RPL18, RPL18A, RPL19, RPL21, RPL22, RPL23, RPL23A, RPL24, RPL26, RPL27, RPL27A, RPL29, RPL30, RPL31, RPL32, RPL34, RPL35, RPL35A, RPL36, RPL36A, RPL37, RPL37A, RPL38, RPL39, RPL41, RPL5, RPL7, RPL7A, RPL9, RPLP2, RPS10, RPS11, RPS12, RPS13, RPS14, RPS15, RPS15A, RPS16, RPS17, RPS18, RPS19, RPS20, RPS21, RPS23, RPS24, RPS25, RPS27, RPS27A, RPS28, RPS29, RPS3, RPS3A, RPS5, RPS6, RPS7, RPS8, RPS9, S100A13, SCGB3A2, SECISBP2L, SEL1L3, SELENOK, SERP1, SFTPB, SGMS2, SLC22A3, SLC22A31, SLPI, SOCS2, SOX4, SSR4, STEAP4, TCIM, TENT5A, TENT5C, TIMP1, TM4SF1, TMSB4X, TOP1, TPT1, VAMP5, VIM, WSB1, WWTR1, XAGE2, ZFP36L1
Column: NIHMS1624031-supplement-1624031_Supp_Tab4.xlsx-Cluster_1-Club
Caption: SCN7A and glutamate receptor GRIA1 suggest alveolar fibroblasts are excitable cells with glutamatergic input (**Supplementary Table 4**)

Genes (1723): ABCA13, ABCA5, ABHD11, ABHD2, ABI2, ABITRAM, ACADM, ACAP1, ACKR4, ACLY, ACO2, ACTN1, ACTR2, ACVR1B, ACYP1, ADA2, ADAR, ADD3, ADGB, ADGRE5, ADSS1, AFDN, AGBL2, AGBL4, AGPAT3, AGR2, AGR3, AGTRAP, AHI1, AHNAK2, AHSA1, AIG1, AK7, AK8, AK9, AKAP14, AKAP9, AKIRIN1, AKNA, AKR1C3, AKR7A2, ALCAM, ALDH1A1, ALDH3A1, ALDH3B1, ALKBH5, ALMS1, ALOX15, AMPD3, AMZ2, ANAPC4, ANAPC5, ANG, ANK3, ANKMY1, ANKRD26, ANKRD36C, ANKRD37, ANKRD42, ANKRD45, ANKRD54, ANKRD65, ANKRD66, ANKUB1, ANKZF1, ANXA1, ANXA11, ANXA2, ANXA4, ANXA5, ANXA7, AP2B1, AP3M2, APBB1, APCDD1, APH1B, APOBEC4, APOD, APOL6, APOO, APP, APPL2, ARB2A, ARFGEF3, ARHGAP18, ARHGAP32, ARHGAP39, ARL13B, ARL3, ARL4A, ARL6, ARLN, ARMC2, ARMC3, ARMC9, ARMH1, ARMH2, ARSD, ASL, ATP13A3, ATP2A2, ATP2C2, ATP5F1E, ATP5IF1, ATP5ME, ATP5MF, ATP5MJ, ATP6AP1, ATP6V0D1, ATP6V1D, ATP9A, ATXN2, ATXN7L3B, AZI2, AZIN1, B2M, B3GNT5, B3GNT7, B4GALT5, B9D1, B9D2, BACE2, BAIAP2, BAIAP2L1, BAIAP3, BANF1, BASP1, BAZ1A, BBC3, BBIP1, BBOF1, BBS1, BBS2, BBS4, BBS5, BBS9, BCAS1, BCAS3, BCL2L1, BCLAF1, BCO2, BDH1, BEST4, BHLHE41, BICC1, BICDL2, BIK, BIN3, BIRC3, BLOC1S1, BNIP3, BORCS7, BORCS8, BPHL, BPTF, BRD2, BRD3OS, BUD23, BUD31, C10orf67, C10orf95, C11orf16, C11orf97, C12orf75, C16orf46, C19orf53, C1orf141, C1orf87, C20orf96, C21orf58, C22orf15, C22orf23, C2orf81, C5AR1, C5orf15, C6, C6orf118, C6orf132, C6orf52, C6orf62, C7orf57, C8orf34, C9orf72, CABCOCO1, CABIN1, CACNG6, CALM1, CALM2, CALM3, CALML4, CAMSAP1, CANX, CAPS, CAPS2, CAPSL, CARS1, CASP10, CAST, CASZ1, CATIP, CATSPERD, CAVIN3, CBX5, CBY1, CC2D2A, CCDC125, CCDC138, CCDC146, CCDC148, CCDC157, CCDC17, CCDC170, CCDC181, CCDC184, CCDC191, CCDC24, CCDC28A, CCDC30, CCDC33, CCDC34, CCDC39, CCDC40, CCDC60, CCDC66, CCDC69, CCDC74A, CCDC74B, CCDC78, CCDC8, CCDC80, CCDC81, CCDC82, CCDC88B, CCDC88C, CCDC89, CCDC91, CCL15, CCN2, CCNA1, CCNDBP1, CCP110, CCT5, CCT6A, CCT7, CD164, CD164L2, CD24, CD2BP2, CD4, CD46, CD59, CD99, CDC14A, CDC14B, CDC16, CDC42EP3, CDCP1, CDH1, CDHR3, CDHR4, CDKL1, CDKN1A, CDKN2A, CDKN2D, CDS1, CEBPG, CELF1, CELSR1, CENPM, CEP126, CEP162, CEP164, CEP19, CEP290, CEP41, CEP43, CEP57, CEP83, CEP89, CEP97, CERKL, CERS4, CERS6, CES1, CES2, CES4A, CETN2, CFAP100, CFAP107, CFAP119, CFAP126, CFAP141, CFAP144, CFAP157, CFAP161, CFAP184, CFAP20, CFAP206, CFAP210, CFAP221, CFAP251, CFAP263, CFAP276, CFAP298, CFAP299, CFAP300, CFAP36, CFAP410, CFAP43, CFAP44, CFAP45, CFAP46, CFAP47, CFAP52, CFAP53, CFAP54, CFAP57, CFAP58, CFAP61, CFAP65, CFAP69, CFAP70, CFAP73, CFAP74, CFAP77, CFAP90, CFAP91, CFAP95, CFAP96, CFAP97, CFB, CFDP1, CFLAR, CHCHD1, CHCHD10, CHCHD2, CHCHD5, CHCHD6, CHD4, CHIC2, CHID1, CHMP2A, CHMP2B, CHMP5, CHST6, CHST9, CHURC1, CIB1, CIBAR1, CIBAR2, CIMAP1B, CIMAP3, CIMIP1, CIMIP2B, CIMIP2C, CIMIP6, CIPC, CIRSR, CKB, CKLF, CLBA1, CLCN3, CLDN1, CLDN16, CLDN3, CLDN8, CLGN, CLHC1, CLIC1, CLIC6, CLINT1, CLIP1, CLMN, CLSTN1, CLTA, CLTC, CLU, CLXN, CMIP, CMTM4, CMTM6, CNDP2, CNIH2, CNOT1, CNOT11, CNPY3, CNTD1, CNTN5, CNTRL, COA3, COBL, COG7, COL21A1, COPA, COPB2, COPRS, COPS9, COQ10A, COQ4, COQ8B, CORO2A, COX17, COX5B, COX6A1, COX6B1, COX7A2, COX7B, COX8A, CP, CPEB4, CPLANE1, CRACDL, CRIM1, CRIP1, CRISP2, CRISPLD1, CRLF1, CROCC, CRY1, CRY2, CSNK1A1, CSNK1G1, CSNK1G2, CSPP1, CST6, CSTB, CSTF3, CSTPP1, CTBP2, CTNNA1, CTNNAL1, CTSL, CTSS, CTXN1, CWH43, CYB561, CYB5D1, CYB5R1, CYBA, CYGB, CYP27A1, CYP4X1, CYSTM1, CYTH1, CYTH2, DALRD3, DAPP1, DAW1, DAZAP2, DCDC1, DCDC2, DCDC2B, DDAH1, DDB1, DDR1, DDX17, DDX3Y, DDX42, DDX6, DEGS2, DENND2B, DENND6B, DERL3, DGCR6, DGCR6L, DGKH, DHRS7B, DHX40, DHX9, DIAPH2, DIDO1, DIXDC1, DLEC1, DMAC1, DMD, DMKN, DNAAF1, DNAAF10, DNAAF11, DNAAF19, DNAAF3, DNAAF4, DNAAF5, DNAAF6, DNAAF8, DNAH1, DNAH10, DNAH11, DNAH12, DNAH2, DNAH3, DNAH5, DNAH6, DNAH7, DNAH9, DNAI1, DNAI2, DNAI3, DNAI4, DNAI7, DNAJA1, DNAJA4, DNAJB13, DNAJB6, DNAJC10, DNAJC16, DNAJC5, DNAL1, DNAL4, DNALI1, DNER, DNMT1, DNPH1, DNTTIP1, DNTTIP2, DOC2A, DPCD, DPM1, DPM3, DPP7, DPY30, DRAM2, DRC1, DRC10, DRC11, DRC12, DRC2, DRC3, DRC4, DRC7, DRC8, DRC9, DSP, DSTN, DTHD1, DTX2, DTX3, DUSP14, DUSP18, DUSP4, DYDC1, DYDC2, DYNC1H1, DYNC2H1, DYNC2I1, DYNC2I2, DYNC2LI1, DYNLL1, DYNLRB1, DYNLRB2, DYNLT1, DYNLT2B, DYNLT4, DYNLT5, DZANK1, DZIP1, DZIP1L, DZIP3, EBNA1BP2, ECI2, ECRG4, ECT2L, EEIG1, EFCAB10, EFCAB11, EFCAB12, EFCAB6, EFHB, EFHC1, EFHC2, EFHD2, EHBP1L1, EHD4, EHF, EIF1AY, EIF4G2, EIF4G3, EIF5, ELF1, ELF3, ELK3, ELOB, ELOF1, ENAH, ENDOG, ENKD1, ENKUR, ENO4, ENOSF1, ENPP4, ENPP5, EP400, EPB41L4A, EPB41L4B, EPHX1, EPPIN, EPPK1, EPS8, ERBB4, ERCC1, ERF, ERGIC3, ERH, ERICH2, ERICH3, ERICH5, ERLN, ESPN, ESYT2, ETNK1, ETV6, EVA1C, EVI5, EWSR1, EXOC4, EZR, F11R, FABP6, FAIM, FAM120A, FAM131A, FAM13A, FAM161A, FAM174A, FAM177A1, FAM184A, FAM216B, FAM221A, FAM227A, FAM229B, FAM47E, FAM81B, FANCF, FANK1, FBXL13, FBXO15, FBXO2, FBXO34, FBXO36, FBXW9, FDFT1, FDXR, FGF14, FHAD1, FIS1, FLACC1, FLNB, FMN1, FNDC11, FOCAD, FOXA1, FOXC1, FOXJ1, FOXO3, FSD1L, FSTL1, FTH1, FTO, FUZ, FXYD1, FXYD3, FYB2, G3BP2, GABARAP, GABARAPL2, GADD45A, GADD45GIP1, GALC, GALK2, GALNS, GALNT3, GAPVD1, GAS2L2, GAS7, GBP1, GBP3, GCC2, GCHFR, GCLC, GCLM, GDF15, GDI1, GET1, GFOD2, GFPT1, GIPR, GLB1L, GLB1L2, GLIPR2, GLIS3, GLT8D1, GLUL, GLYR1, GMPPB, GNA11, GNA14, GNAI2, GNAS, GNB2, GNG12, GNS, GOLGB1, GOLM1, GOLM2, GOLPH3L, GON7, GPBP1, GPC3, GPR162, GPX2, GPX4, GRIN3B, GRINA, GSN, GSTA1, GSTA2, GSTA3, GSTP1, GTF2H5, GTPBP1, H1-2, H2AJ, H2BC5, H3-3B, HACD4, HADH, HAGH, HAGHL, HBB, HDGF, HDLBP, HEBP2, HECTD1, HES2, HHLA2, HIBADH, HINT1, HINT2, HIPK1, HIPK2, HIPK3, HLA-E, HMGB2, HMGN2, HMGN3, HMGN5, HMGXB3, HNRNPC, HNRNPF, HNRNPM, HNRNPU, HOATZ, HSBP1, HSD11B1L, HSP90AA1, HSP90AB1, HSP90B1, HSPA8, HSPBP1, HSPD1, HSPE1, HSPH1, HYDIN, IARS2, ICA1L, ICMT, IDH2, IDH3A, IDI1, IDNK, IDS, IFI16, IFI27, IFI27L2, IFI44L, IFI6, IFNAR2, IFT122, IFT140, IFT172, IFT20, IFT22, IFT25, IFT27, IFT38, IFT43, IFT46, IFT52, IFT54, IFT56, IFT57, IFT74, IFT80, IFT81, IFT88, IFTAP, IGF1R, IGF2BP2, IGFBP2, IGFBP5, IGFBP7, IK, IKZF2, IL13RA1, IL20RA, IL4R, IL5RA, IL7, INHBB, INTS10, INTU, IPO4, IQANK1, IQCB1, IQCE, IQCH, IQCK, IQGAP2, IQSEC1, IQUB, IRF2, IRF6, IRF7, IRF9, IRX3, ISCA2, ISG15, ITGB8, JHY, JKAMP, JMJD1C, JOSD2, KANSL1L, KATNAL2, KATNB1, KATNIP, KCNE1, KCNH3, KCNK1, KCNN3, KCNRG, KCTD12, KDM1B, KHDRBS1, KIAA0232, KIAA1671, KIAA2012, KIF19, KIF21A, KIF27, KIF2A, KIF3A, KIF3B, KIF5B, KIF9, KIFAP3, KLHDC10, KLHDC9, KLHL13, KLHL28, KLHL32, KLHL5, KLHL6, KNDC1, KPNA3, KRT80, KTN1, LAMC2, LAMTOR2, LAMTOR4, LAP3, LARP1, LARS1, LBH, LCA5, LCA5L, LDLRAD1, LDLRAD4, LEKR1, LENG8, LEPROTL1, LGALS1, LGALS3, LIAT1, LIMK2, LIMS1, LITAF, LKAAEAR1, LMAN1, LMLN, LMNTD1, LMO2, LOC728392, LPGAT1, LPIN1, LRBA, LRG1, LRGUK, LRIG1, LRP11, LRRC10B, LRRC18, LRRC23, LRRC26, LRRC27, LRRC34, LRRC4, LRRC45, LRRC46, LRRC49, LRRC56, LRRC61, LRRC71, LRRC73, LRRC74B, LRRIQ1, LRTOMT, LRWD1, LSM4, LSM5, LXN, LY75, LYPLA2, LYRM2, LYSMD2, LZTFL1, MACF1, MAGIX, MAK, MAOB, MAP1A, MAP1B, MAP1LC3A, MAP3K13, MAP3K19, MAP4K4, MAP6, MAP9, MAPK10, MAPK15, MAPK8IP1, MAPRE3, MARCHF10, MARCHF6, MARCKS, MAT2B, MATR3, MAZ, MBP, MBTPS1, MCAT, MDH1, MDH1B, MEAF6, MED24, MED25, MED30, MED31, MEIG1, METRN, METTL26, METTL27, MFSD6, MGAT5, MGMT, MGST3, MIA2, MICOS10, MICOS13, MIDN, MIF, MIPEP, MKS1, MLEC, MLF1, MLXIP, MMP24OS, MNAT1, MNS1, MOK, MORF4L1, MORF4L2, MORN1, MORN2, MORN3, MORN5, MPC2, MPDZ, MPZL3, MRLN, MRNIP, MRPL23, MRPL40, MRPL41, MRPL53, MRPL57, MRPS18C, MRPS21, MRPS31, MRPS5, MS4A8, MSH3, MSMO1, MSRB1, MTA1, MTF1, MTSS2, MTX1, MUC12, MUC15, MUC16, MUC4, MVP, MYB, MYEF2, MYG1, MYH14, MYO1D, MYO1E, MZF1, NAA20, NAA35, NAMPT, NANS, NAP1L1, NARS1, NAT1, NAT14, NAV2, NBEA, NBR1, NCOA7, NCS1, NDUFA1, NDUFA13, NDUFA2, NDUFA3, NDUFA7, NDUFAB1, NDUFAF3, NDUFAF8, NDUFB1, NDUFB10, NDUFB3, NDUFB7, NDUFC1, NDUFS6, NDUFV2, NEK1, NEK10, NEK11, NEK4, NEK5, NELFE, NELL2, NFE2L1, NFE2L2, NFIA, NFIB, NFU1, NGRN, NHLRC4, NHSL3, NICOL1, NIPSNAP2, NME5, NME7, NOP56, NPHP1, NQO1, NR4A2, NSD3, NSMCE1, NSUN7, NT5C3A, NUCB2, NUDC, NUDT14, NUDT7, NUP50, NUPR1, NWD1, OAS2, OAZ1, OCEL1, ODAD1, ODAD2, ODAD3, ODAD4, ODF2, ODF2L, OFD1, OGFOD2, OMA1, ORAI2, ORMDL2, OSBPL3, OSBPL6, OSCP1, OTUD4, OXR1, OXTR, P4HA1, P4HA2, P4HTM, PACRG, PAIP2, PAIP2B, PAK2, PALLD, PALMD, PAPOLA, PAPSS1, PARP14, PARP9, PBRM1, PCM1, PCNX4, PCSK1N, PCYT2, PDCD6, PDCD6IP, PDIA4, PDK4, PDLIM4, PDPK1, PET100, PEX6, PFDN5, PFN2, PGAP1, PGCKA1, PGM2L1, PGRMC1, PHIP, PHTF1, PIAS3, PIBF1, PIERCE1, PIERCE2, PIGQ, PIGT, PIH1D2, PIN1, PIP, PITPNA, PITPNM1, PKD1, PKD2, PKIB, PKIG, PKN1, PLAAT2, PLAAT3, PLAAT4, PLAC8, PLCH1, PLEC, PLEKHA5, PLEKHB1, PLEKHG7, PLEKHS1, PLIN3, PLPP2, PLPP5, PLPPR3, PLSCR1, PLTP, PLXNB1, PLXNB2, PNKD, PNMA1, PNMA2, POFUT2, POLD2, POLD3, POLR2B, POLR2I, POU2AF2, POU2AF3, PPID, PPIE, PPIL6, PPME1, PPOX, PPP1CB, PPP1R14C, PPP1R16A, PPP1R36, PPP1R42, PPP1R7, PPP2CB, PPP4R3B, PPP6R1, PRDX1, PRDX3, PRDX5, PRKAR1A, PRKD2, PRKDC, PROM1, PRP4K, PRPF6, PRPS1, PRR13, PRR15, PRR29, PRR7, PRRC2B, PRRG4, PRRT3, PRSS12, PRUNE2, PRXL2C, PSAP, PSCA, PSD3, PSENEN, PSIP1, PSMA5, PSMB10, PSMB3, PSMB5, PSMB9, PSMD10, PSMD4, PSME4, PSMG3, PTBP3, PTGES3, PTOV1, PTPMT1, PTPRF, PTPRN2, PTPRT, PUDP, PUM1, PWWP2B, PXN, PYCR2, PZP, RAB11A, RAB11FIP1, RAB28, RAB31, RAB36, RABGAP1L, RABL2A, RABL2B, RAD50, RALB, RALGAPA2, RALGDS, RALGPS2, RAMP1, RARRES1, RASAL2, RB1CC1, RBIS, RBKS, RBM27, RBM38, RBM47, RBX1, RCAN3, REC8, REPIN1, RER1, REV3L, RFX2, RFX3, RGS22, RHBDD2, RHOU, RHPN1, RHPN2, RIBC1, RIBC2, RIIAD1, RILPL2, RIPOR2, RNASE4, RNF103, RNF130, RNF19A, RNF32, RNF6, RNPEP, ROMO1, ROPN1L, RP1, RPA2, RPA3, RPGR, RPGRIP1L, RPL26L1, RPN1, RPP38, RPS26, RPS27L, RPS4Y1, RPS6KA5, RRAD, RRAGA, RRAGD, RRM2B, RSPH1, RSPH14, RSPH3, RSPH4A, RSPH9, RSRP1, RTP4, RUNDC1, RUNX1, RUVBL1, RUVBL2, RXRA, S100A11, SAA1, SAA2, SAFB, SANBR, SAP18, SARAF, SAT1, SATB1, SAXO2, SAXO4, SAXO6, SCAF11, SCAMP4, SCAND1, SCARF2, SCCPDH, SCGB2A1, SCO2, SCPEP1, SDHC, SEC14L1, SEC14L3, SEC62, SEC63, SELENOH, SELENOW, SEMA3C, SEPTIN7, SEPTIN9, SERF2, SERPINB1, SERPINB6, SETD2, SETX, SF3B1, SF3B2, SFXN3, SGMS2, SGPL1, SHANK2, SHISA5, SHOC2, SHROOM3, SIGIRR, SINHCAF, SIVA1, SIX1, SIX4, SKP1, SLAIN2, SLC11A2, SLC12A7, SLC16A5, SLC22A23, SLC22A4, SLC25A14, SLC25A29, SLC25A4, SLC27A2, SLC35A2, SLC35A3, SLC36A4, SLC43A2, SLC44A4, SLC66A2, SLC71A2, SLC75A1, SLC7A2, SLCO3A1, SLFN13, SLFN5, SLIRP, SLTM, SMAD2, SMAP2, SMARCA2, SMARCA4, SMC3, SMDT1, SMG7, SMIM14, SMIM19, SMIM22, SMIM26, SMIM5, SMKR1, SMPD2, SMYD2, SNAPC1, SNRPG, SNTB1, SNTN, SNW1, SNX3, SNX7, SOAT1, SOD1, SON, SORBS2, SOX2, SOX9, SPA17, SPACA9, SPAG1, SPAG16, SPAG17, SPAG6, SPAG7, SPAG8, SPART, SPATA13, SPATA17, SPATA18, SPATA33, SPATA4, SPATA6, SPATA6L, SPATA7, SPATS1, SPATS2L, SPCS1, SPEF1, SPEF2, SPG11, SPMIP6, SPON2, SPPL2B, SPRYD3, SPSB2, SPTAN1, SPTBN1, SQLE, SRA1, SRD5A2, SRD5A3, SRGAP3, SRI, SRP14, SRP9, SRRM2, SRSF5, SS18, SSB, SSBP3, SSBP4, ST13, ST6GALNAC1, ST6GALNAC2, ST6GALNAC6, ST8SIA4, STAM2, STAT1, STAT3, STEAP3, STIMATE, STING1, STK16, STK24, STK33, STK36, STMND1, STOM, STOML3, STOX1, STPG1, STRBP, STX16, STX2, STYXL1, SUDS3, SUGT1, SUN1, SURF2, SVIL, SYAP1, SYNE1, SYNE2, SYNGAP1, SYS1, SYT8, SYTL1, SYTL2, SYTL3, TACC2, TAX1BP1, TBC1D8, TBCA, TBCB, TBL1XR1, TC2N, TCEAL3, TCF25, TCP1, TCTN1, TCTN2, TEAD1, TEKT1, TEKT2, TEKT3, TEKT4, TEX9, TGIF1, TGOLN2, THADA, THNSL2, THYN1, TIPE1, TJP2, TJP3, TLCD2, TLE4, TLE5, TM2D1, TM9SF1, TM9SF2, TMBIM6, TMC4, TMC5, TMED1, TMED10, TMEM107, TMEM121, TMEM123, TMEM131, TMEM138, TMEM14B, TMEM154, TMEM190, TMEM212, TMEM218, TMEM219, TMEM231, TMEM232, TMEM254, TMEM256, TMEM258, TMEM265, TMEM45B, TMEM50B, TMEM53, TMEM59, TMEM67, TMEM68, TMF1, TMT1A, TNFAIP2, TNFRSF19, TNRC6B, TOGARAM1, TOGARAM2, TOMM6, TOMM7, TOP2B, TP53BP1, TP53INP1, TP73, TPPP3, TPR, TPRG1L, TPST1, TRADD, TRAK1, TRIM2, TRIM29, TRIM44, TRIM56, TRIP12, TRIP13, TRMT1L, TRNAU1AP, TSG101, TSGA10, TSNAXIP1, TSPAN1, TSPAN19, TSPAN3, TSPAN6, TSPYL4, TSTD1, TTC12, TTC16, TTC21A, TTC21B, TTC29, TTC39C, TTC5, TTC8, TTC9, TTLL10, TTLL5, TTLL7, TUBA1A, TUBA4B, TUBB2A, TUBB4B, TUBGCP2, TUFM, TULP3, TUSC2, TUSC3, TXNRD1, TYMP, TZMP1, U2SURP, UBA1, UBAC1, UBALD2, UBB, UBE2H, UBE2L6, UBE3D, UBL3, UBL5, UBN2, UBXN10, UBXN11, UBXN4, UCP2, UFC1, UFM1, UGCG, UGDH, ULK4, UNC119B, UNC93B1, UQCR10, UQCR11, USP10, USP11, USP2, USP43, USP51, USP8, VAMP8, VCF2, VCP, VDAC3, VEZF1, VGLL4, VMP1, VPS13C, VPS25, VPS28, VPS35, VRK3, VSTM2L, VWA3A, VWA3B, WARS1, WDR13, WDR19, WDR35, WDR38, WDR45B, WDR49, WDR54, WDR73, WDR90, WDR93, WDTC1, WFDC6, WHRN, WIPI1, WLS, WRAP53, WWC1, XPNPEP3, XPO1, XRCC1, XRN2, XRRA1, YBX3, YIPF5, YWHAE, YWHAH, YWHAZ, ZBBX, ZBTB7A, ZC2HC1A, ZC2HC1C, ZC3H6, ZCCHC10, ZCRB1, ZDHHC1, ZKSCAN1, ZMAT2, ZMYND10, ZMYND12, ZMYND8, ZNF106, ZNF264, ZNF273, ZNF3, ZNF33A, ZNF33B, ZNF440, ZNF664, ZNF688, ZNF768, ZNFX1, ZNHIT1, ZNHIT2, ZNRD2, ZSCAN18
Column: NIHMS1624031-supplement-1624031_Supp_Tab4.xlsx-Cluster_2-Ciliated
Caption: SCN7A and glutamate receptor GRIA1 suggest alveolar fibroblasts are excitable cells with glutamatergic input (**Supplementary Table 4**)

Paper: PMC7704697 (part 3 of 30)
